Paper: PMC5150239
Source: Rummagene, which extracts columns of genes from supplementary tables. Genes are given as human symbols even where the study used another organism, and not in the table's order.

Column: srep38841.nxml--BM_change_with_treatment
Caption: change from baseline to 2 months, for treatment outcomes at 2 and 6 months (**Table 4**)  The capacity to predict 2 and 6 months treatment outcomes by 11 biomarkers (BM) which changed consistently on ATT was analyzed applying logistic regression, leave-10-out cross-validation while adjusting for micronutrient supplementationOutcome at 2 monthsInt. est.asingle biomarkersBLR1CASP8CD3ECD4CD19FCGR1AFPR1IL7RTGFBR2MMP9signatures11 markers*10 markers**
Genes (9): CXCR5, MMP9, FPR1, IL7R, TGFBR2, CD4, CASP8, CD3E, CD19

Column: srep38841.nxml--BM_entered_in_the_model
Genes (10): CD3E, MMP9, FCGR1A, CXCR5, CD4, CD19, FPR1, CASP8, TGFBR2, IL7R
